Source: Rummagene, which extracts columns of genes from supplementary tables. Genes are given as human symbols even where the study used another organism, and not in the table's order.

Genes (33): SI NFKBIA IL22 GBP1 REG3G TLR2 INSR CFB SOD2 FAXDC2 ALPI HNMT IFNGR1 IL10 CLDN1 IKBKB SLC16A1 MUC2 PPARGC1A DEFB1 CCL20 SLC39A4 DAO CLDN4 IL6 IL17A CLDN15 CCK IDO1 IGF1R MUC13 SLC7A8 TLR4
Column: ab-25-0185.nxml-Table_4-Function

Genes (6): IL6 TLR4 IL17A IL22 TLR2 IL10
Column: ab-25-0185-supplementary-1.pdf-1-Unnamed_0

Genes (9): NFKBIA IFNGR1 HSPA4 FAXDC2 DEFB1 IKBKB GBP1 REG3G CCL20
Column: ab-25-0185-supplementary-1.pdf-2-57_69

Paper: PMC12580963
